Source: Rummagene, which extracts columns of genes from supplementary tables. Genes are given as human symbols even where the study used another organism, and not in the table's order.

Genes (282): ABCB4, ABL2, ACIN1, ADAM22, ADAR, ADARB1, ADCK1, ADK, ADPGK, AGER, AHI1, AK2, ALG11, ALG13, AMZ2, ANAPC10, ANK2, AP4S1, APLP2, APOL3, APTX, ARAP1, ARF1, ARHGAP11A, ASAP1, ATF7IP2, ATL2, ATP6V1H, ATPAF1, ATRN, BAX, BCAR1, BCLAF1, BMP1, C19orf12, C1D, C3orf18, CACNA1C, CADM1, CAMKK1, CASP10, CATSPER2, CBX5, CCDC120, CCM2, CCNG1, CD109, CD14, CD84, CDADC1, CDK5RAP1, CEP170, CERT1, CFAP69, CGGBP1, CHEK1, CHLSN, CIT, CLEC4A, CREBZF, CTDP1, CTNND1, CUX1, CYREN, DDHD2, DGKG, DIDO1, DIP2A, DMD, DNM1, DNMT3B, DPH5, DTNB, DTX2, E2F5, EEF1AKMT3, EPB41L2, ERC1, ERCC1, ETS1, EXOC1, EZH2, FAM135A, FAM13B, FAM156A, FAM161A, FES, FOXN3, FOXP1, FYN, GABPB1, GAD2, GAR1, GAREM1, GART, GIPC1, GLYATL1, GOLGA8A, GOLGA8B, GPBP1, GTPBP3, GUCY1A1, HDAC9, HSD11B1L, HSPBP1, ICA1L, IFI27, IFT22, IFT74, IKZF1, INTS14, IRF5, KDM4C, KLHL2, KRIT1, LARP4, LEF1, LETM2, LMLN, LRP8, LTBP1, LUZP1, MADD, MAN1B1, MAP4K4, MAP7D3, MAPKAP1, MARK2, MARVELD2, MBNL3, MCFD2, MEF2C, MELK, MEST, MIA2, MROH1, MROH8, MSTO1, MTFR1L, MUC15, NADK, NAPA, NBPF3, NCOR1, NEIL2, NEK1, NF2, NFATC1, NKIRAS2, NME2, NPHP1, NSD2, NSUN5, NUDT1, NUSAP1, ODF2, PACS2, PAK4, PAN2, PANK1, PARD3, PBRM1, PCDHGA12, PCDHGA5, PCDHGB1, PCDHGB2, PCDHGB3, PCGF5, PDCD2, PDCD6IP, PDE8A, PGAP2, PHB2, PHF14, PHF8, PIKFYVE, PIN1, PLA2G6, PLEKHG5, PLIN1, PLPP2, POGZ, POU2F1, POU2F2, POU5F1, PPHLN1, PPIE, PPP2R1A, PPT1, PRDM2, PRXL2B, PSMA8, PTBP3, PTK2B, PTPA, PTPN12, QTMAN, RAB37, RAB5B, RBFOX2, RBM39, RBMX, RBPJ, RCAN3, RFFL, RNF138, RNF146, RPAIN, RPH3AL, RUNX2, SCARF1, SERF1A, SEZ6L2, SF1, SGO1, SH2B1, SH2D3C, SLAMF6, SLC12A6, SLC25A11, SLC30A5, SLC35H1, SMN2, SNX21, SP100, SP110, SPATS2L, SSBP2, ST6GAL1, STAG2, STAU2, STRADA, SWT1, TBCEL, TBCK, TCF4, TEDC1, TEX264, THRA, TJP2, TK2, TMEM121B, TMEM126B, TMEM25, TNNT1, TNRC6B, TOR2A, TPD52L2, TPM1, TRIOBP, TRO, TSLIG3B, UBAP2L, UBE2D3, UBE2H, UBE2L3, UBTF, URI1, USP39, VCF2, WDR20, WDR81, XRCC3, YBEY, YIPF1, YY1AP1, ZBTB21, ZFAND1, ZFAND4, ZFP64, ZFTRAF1, ZFX, ZKSCAN3, ZMIZ2, ZNF268, ZNF410, ZNF655, ZNF674, ZNF706, ZNF778, ZNF780A, ZNF821
Column: pone.0124638.s014.xlsx-splicingFRTsign-PCEP4all-1st-Gene_value

Genes (223): ABL2, ADARB1, AFF2, ALG9, ANK3, APBB3, APLP2, APOL3, ARHGAP11A, ARHGAP30, ARL13B, ASNS, ASPH, ATAT1, ATP2C1, ATP7B, ATPAF1, ATXN2L, ATXN3, AURKC, AVPR2, BCAP29, BCAR1, BCL2, BMP1, BZW2, C15orf40, C19orf12, CACNA1C, CALHM2, CALU, CCDC17, CCM2, CCPG1, CDADC1, CFAP69, CGGBP1, CHEK1, CLCN2, CNOT2, COX11, CSDE1, CTNND1, CYBC1, CYREN, DAG1, DDHD2, DGKG, DIPK1A, DMPK, DNM1, DPF1, DROSHA, DTX2, E2F5, ELAC2, ELMO2, ENSA, EPB41L2, FAM13B, FAM3A, FCGR2A, FES, FGGY, FLII, FOXP1, FUT8, FYN, FZR1, GABPB1, GAREM1, GIT2, GPBP1, GPR35, GSDMB, GYS1, HNRNPK, HYAL1, ICA1, IDS, IFT74, IKZF1, INTS14, INTS6, IRF3, IRF5, KCNN3, KLHL2, LRP8, MADD, MAPKAP1, MAPRE2, MAPT, MATCAP2, MBD1, MBNL3, MCFD2, MCM7, MIA2, MIB2, MLLT10, MORF4L2, MROH8, MTF2, MTFR1L, MUTYH, MYB, NF2, NFATC1, NFKB2, NFKBIL1, NFRKB, NONO, NSD2, NUMB, ODF2, ODF2L, PABIR3, PAK4, PAN2, PBRM1, PBX3, PCDHGA10, PCDHGB3, PCGF5, PDCD2, PDLIM5, PES1, PGAP2, PHF8, PIGT, PIKFYVE, PJA1, PLEKHG5, PML, PNPLA8, POGZ, POU2F1, PPHLN1, PRMT2, PRXL2B, PSIP1, PTBP3, PTK2B, PTPA, PTPN2, PUDP, QTMAN, RAB17, RAPGEF6, RBFOX2, RBM39, RBMX, RELA, REPS2, RIF1, RNF14, RNF146, RO60, RUNX2, SAT1, SATB1, SCARF1, SEC24A, SEMA4A, SERPINB8, SGO1, SH2B1, SHMT2, SLAMF6, SLC11A2, SLC12A2, SLC16A4, SLC30A5, SMIM8, SMN2, SMPD4, SMUG1, SNX21, SP110, STAG2, STAU2, STRADA, SUGP2, SUN1, SYBU, SYTL2, TATDN1, TCF4, TEAD2, TEDC1, TFG, TGFA, THRA, TLCD5, TMEM183A, TMEM25, TNK2, TPD52L2, TRIOBP, TUBGCP2, UBAP2L, VCF2, VNN2, VPS13A, WDR20, WDR44, WFS1, WIPI2, XAF1, YY1AP1, ZBTB43, ZFP64, ZGPAT, ZNF226, ZNF268, ZNF410, ZNF419, ZNF674, ZNF706, ZNF780A, ZNF821, ZNF837
Column: pone.0124638.s014.xlsx-splicingPCEP4sign-FRTall-1st-Gene_value

Genes (373): ABCC10, ABL2, ABR, ACP5, ACSL5, ACTA2, ACVR1B, ADAR, ADD3, AGL, AGPAT1, AHCYL2, AKT1, AMPD2, ANKRD28, ANKZF1, ANO6, ANP32E, ANXA6, APPL2, ARAP1, ARHGEF2, ARHGEF7, ARPC2, ASCC1, ASMTL, ATAD3A, ATP1A1, ATP1A3, ATP2C1, ATP5F1A, ATP6V0C, ATP6V1H, ATPAF1, ATXN7, B4GALT2, BAG5, BAG6, BANK1, BBC3, BCAP29, BID, BLCAP, BMF, BRCA1, BRD9, BTBD9, C1orf198, CAB39, CAMKK1, CARD8, CASP9, CCDC149, CCM2, CCNY, CDK6, CDV3, CDYL, CELF6, CEP85L, CFL2, CHD3, CHN2, CHPF, CLCN5, CLHC1, CLPTM1, CMIP, CMSS1, CNOT10, CPD, CREB3L4, CRY2, CSNK1E, CSRP1, CTDSP1, CUL2, CUX1, CYBC1, CYREN, DAG1, DBNDD1, DCTN1, DDHD2, DDR1, DEDD, DEF8, DGKZ, DIAPH3, DIPK1A, DIS3L, DLG2, DMD, DMPK, DNAJC7, DPF1, DPP8, DPYSL2, DTX2, ECE1, EIF2AK2, ELF1, ENTPD1, EPB41L1, EPB41L2, EPHX3, EPS15, ERAP1, ESR2, ETF1, ETFBKMT, EXO1, EXT2, FAM110A, FAM135A, FAM184A, FAM53C, FBXO11, FBXO31, FES, FGD3, FGFR4, FGGY, FOXJ3, FOXP1, FYTTD1, FZR1, GALNT14, GCFC2, GEN1, GFI1, GGT1, GJC1, GLT8D1, GNAS, GPBP1, GPN1, GREB1, GUK1, HDGF, HDHD5, HEPACAM2, HIF1A, HIPK1, HK1, HMBS, HMOX2, HOMER3, HOXA3, HPS4, HYLS1, ICA1L, IFT27, IGSF8, IKBKG, IPO8, ITGAV, ITGB1, ITPRIPL1, JMJD1C, KATNAL1, KCNAB2, KCNIP2, KIAA0586, KLHL2, LARP7, LBR, LEF1, LEMD2, LETM2, LIMK1, LIMS1, LRRC20, LRRC8B, LRRC8D, LTBP4, LYAR, MACROH2A1, MAFF, MAFG, MAP2K5, MAP4K4, MAP7D3, MBNL1, MBNL3, MCFD2, MCMBP, MDH1, MEF2A, MEF2C, MGAT3, MIA2, MICA, MIDEAS, MIEF2, MIF4GD, MOSPD2, MPST, MRO, MRRF, MTHFD1L, MUTYH, MXI1, MYNN, NADK, NADK2, NCALD, NCKAP1L, NCOA7, NCOR1, NDUFAF3, NDUFS1, NEK3, NEK6, NFKBIB, NIF3L1, NIPA1, NLRC4, NNT, NOL4L, NREP, NRF1, NSD2, NUBPL, NUDT1, NUP155, NUP93, NXT2, ODF2, OTUD4, PABIR2, PACS2, PACSIN2, PAICS, PANK1, PASK, PBRM1, PCBP4, PCGF5, PCYT2, PDCD6IP, PDE4A, PDE7A, PDK2, PEX11B, PGAP2, PHACTR4, PHF8, PIK3R1, PKN1, PLEC, PLEKHG4, PMEPA1, PNPLA8, POC5, POGZ, POLR3B, POP1, PPARG, PPFIBP2, PPM1A, PPP2R2A, PPP2R5A, PRKACA, PRKD2, PROM1, PRPSAP2, PSIP1, PSMF1, PTK2B, PTP4A2, PTPN12, RAB11FIP3, RAB27A, RAB40C, RAD17, RAD23B, RAE1, RASGRP2, RASGRP3, RASSF2, RBFOX2, RBPJ, RCAN1, RCAN3, RCC2, RHBDF2, RHOBTB2, RMDN2, RNF14, RNF145, RNF146, RNF38, RNF41, RPL15, RRAS2, RRM2, RUNX3, SAMD13, SAMD4A, SC5D, SCMH1, SCRN1, SDC1, SEMA7A, SERTAD3, SET, SETDB2, SF1, SH3BP5, SIN3A, SIRPA, SIRT2, SLC16A3, SLC23A2, SLC25A25, SLC43A3, SLC4A2, SMAD2, SMAD3, SMARCA4, SNX10, SNX5, SPAG9, SPECC1, SPECC1L, SPG21, STAG2, STAT3, SUN1, SUN2, SYBU, SYNCRIP, TCF12, TES, TFEB, TFG, THRA, TIPARP, TJP2, TK2, TLK1, TMCC2, TMEM184B, TMEM237, TNIP1, TNIP2, TPI1, TPM4, TPRA1, TRAF1, TRAF5, TRMT1L, UBA5, UBAP2L, UBE2E1, UBE2E3, URI1, USP39, USP6NL, VDAC1, WDR5, WEE1, WIPI2, YTHDF2, ZFAND6, ZFTRAF1, ZFYVE1, ZMIZ2, ZNF219, ZNF623, ZNF829, ZNF84
Column: pone.0124638.s014.xlsx-promoterFRTsign-PCEP4all-1st-Gene_symbol

Genes (150): ABCC10, ABL2, ACVR1B, ADAR, ADD3, AGL, AHCYL1, AK4, ANKRD28, ANO6, ATP1A1, BLCAP, BRF1, C1orf198, CARD8, CCM2, CD53, CDK6, CFL2, CGREF1, CITED2, CLCN5, CMIP, CNOT10, CNOT2, CPD, CREB5, CSNK1E, CTDP1, CYBC1, CYREN, DIPK1A, DIS3L, EIF2AK2, EIF4G1, ENTPD1, EPB41L1, EPS15, ESRRG, ETF1, EXO1, FAM110A, FBXO11, FOXJ3, GEN1, GFI1, GNAI2, GPN1, GPT2, GSDMD, GTPBP3, GUK1, HIF1A, IPO8, ITGB1, KLHL2, LBR, LIMA1, LIPT1, LRRC8B, LTBP1, MACROH2A1, MAPRE2, MCFD2, MCM7, MGAT3, MIF4GD, MRO, MXI1, MYADM, MYNN, NADK2, NCALD, NCK2, NCOA4, NCOR1, NIPA1, NKIRAS2, NUBPL, NUDT1, ODF2, PAICS, PBRM1, PCBP4, PCGF5, PDE4D, PEF1, PIK3R1, PKM, PLK4, PLTP, PNPLA8, POGZ, POP1, PPARG, PPP2R2A, PPP2R5A, PRNP, PSIP1, PTCH1, PTP4A2, RAB27A, RAB40C, RAD23B, RAPGEF1, RBFOX2, RNF14, RNF38, RTN4, RUNX2, SCRN1, SEC22C, SEMA4A, SERTAD3, SET, SETDB2, SF1, SH3BP5, SH3KBP1, SHMT2, SLAIN1, SLC11A2, SLC16A3, SLC41A3, SLC43A3, SLC4A2, SMAP2, SNX10, SPECC1, STAT3, SUN1, SYBU, SYNCRIP, TBC1D1, TCAF1, TCF12, TCF4, TET2, TJP2, TP53, TRAF5, TXNRD1, UBE2E1, UHMK1, URI1, VDAC1, WWP2, ZEB1, ZMIZ2, ZNF829
Column: pone.0124638.s014.xlsx-promoterPCEP4sign-FRTall-1st-Gene_symbol

Genes (53): ALKBH2, ARPP21, ATP10A, BEST1, BIRC7, BRF1, CCDC85A, CHST11, CYS1, DKK2, DMD, DMKN, EGFR, ESRP1, FCRLA, FCRLB, FMN2, FOXN3, GGT1, HCK, HILPDA, IL17C, JDP2, KIAA0040, LYPD1, MAPK10, MX1, MYBL1, NAXD, NCAM1, NDRG1, PRX, PTPN13, RCAN3, RRBP1, SAXO6, SDR16C5, SLAMF6, SLC1A2, SRRT, SYTL2, TCF4, TCL1A, TCTN1, THSD4, TLR10, TMC5, USP44, WASF3, WHRN, YPEL5, ZNF655, ZNF74
Column: pone.0124638.s014.xlsx-mRNA-PCEP4sign-FRTsign-1st-PCEP4_significant; pone.0124638.s014.xlsx-mRNA-PCEP4sign-FRTsign-1st-FRT_significant

Genes (244): ABL2, ACVR1B, ADAR, ADD1, ALDOA, ALDOC, ALKBH2, ANK2, ANKRD11, APLP2, ARHGEF7, ARL15, ARPC4, ARPP21, ATL1, ATL2, ATP10A, ATP1A1, ATP5F1A, ATRN, BEST1, BIRC7, BLCAP, BRWD1, CAB39, CADPS, CALHM2, CCDC85A, CD59, CDK6, CELF6, CEP170, CHD3, CLEC18A, CMIP, CREB5, CREBRF, CTDP1, CUX1, CYREN, CYS1, DAG1, DBNDD1, DIDO1, DIP2A, DIS3L, DKK2, DMPK, DNAJC7, DOCK8, E2F5, EEIG1, EGFR, EHD3, EIF5A, ENO1, EPB41L1, EPB41L2, EPS15, ERAP2, ERBIN, ERCC6, ETF1, EXOC1, EXOC4, FAM13B, FBXO11, FCRL1, FCRLA, FCRLB, FGD3, FMN2, FOXJ3, FYTTD1, GABPB1, GEM, GEN1, GFI1, GGA3, GNAS, GOLGA8B, GPI, GPN1, HCAR3, HDGF, HDHD5, HIF1A, HILPDA, HMMR, HNRNPK, HYLS1, IFT80, IKZF1, IL17C, ILRUN, IPO8, ISYNA1, ITGB1, JDP2, KCNN3, KTN1, LACTB, LAS1L, LBR, LDHA, LEMD2, LEPROT, LRP2, LRP8, LRRC25, LRRC8D, LRRFIP1, LTBP1, LUC7L2, M6PR, MARK3, MBNL3, MDH1, MGAT3, MGLL, MIB2, MIF4GD, MPP1, MPPE1, MRNIP, MXI1, MYBL1, MZF1, NADK, NADK2, NCAM1, NCOR2, NDRG1, NEGR1, NEK3, NF2, NIBAN1, NIPA1, NREP, NXPE3, OAS2, PAICS, PALS1, PAM, PANK1, PCMT1, PDE4D, PGAP2, PKM, PLA2G6, PLEKHG5, PLIN3, PNPLA8, POC1B, POGZ, POLR3H, POU2F1, PPP2R1A, PPP6R2, PRKD2, PRX, PTPA, RAB11A, RAD23B, RAP1B, RAPGEF6, RASSF6, RBFOX2, RBM14-RBM4, RBM34, RBMX, RBPJ, RIOX2, RNF14, RPL17, RPL31, RPS24, RPSA2, SCAF4, SDR16C5, SEC14L1, SEC24A, SEMA4A, SERTAD3, SET, SF1, SHMT2, SIRPA, SLAMF6, SLC12A4, SLC1A5, SLC23A2, SLC25A25, SLC25A36, SLC43A3, SMIM12, SMIM8, SNTB1, SP100, SPMIP7, SPTAN1, STAG2, STAU2, STMN1, SUN1, SYCE1L, SYNC, TAP2, TBCK, TCF12, TCF4, TCP1, TFG, TGIF2, THSD4, TJP2, TLCD5, TNRC6B, TP53, TPD52L2, TRAF5, TRAPPC6B, TRIOBP, TSC2, TSLIG3B, TTC27, UBA5, UBE2E1, UTP14A, VDAC1, VEZT, VPS13A, WASF3, WEE1, WHRN, WWC3, XPNPEP1, YWHAZ, YY1AP1, ZEB1, ZEB2, ZMYM5, ZNF623, ZNF74
Column: pone.0124638.s014.xlsx-isoformPCEP4singFRTsign-1st-Gene_value

Genes (1456): AARSD1, ABAT, ABCA2, ABCC10, ABHD16A, ABL1, ABL2, ABLIM1, ABR, ACACA, ACBD4, ACBD5, ACIN1, ACOT7, ACP5, ACSF3, ACSL5, ACTA2, ACTR3C, ACVR1B, ADA2, ADAMTS13, ADAR, ADD3, ADIPOR1, ADK, ADPRHL1, AFF1, AFF3, AGAP2, AGL, AGPAT1, AGPAT3, AHCY, AHCYL1, AHCYL2, AIF1, AIFM1, AIMP1, AK3, AK4, AKAP1, AKAP13, AKT1, ALDH3B1, ALDOA, ALG13, ALG3, ALG9, ALOX5AP, AMMECR1L, AMPD2, AMPD3, ANAPC11, ANAPC5, ANK2, ANK3, ANKRD12, ANKRD28, ANKS3, ANKZF1, ANO6, ANP32E, ANXA6, AOPEP, AP4B1, AP4S1, APC, APLP2, APOL2, APOM, APPL2, ARAP1, ARF1, ARHGAP24, ARHGAP25, ARHGAP32, ARHGAP9, ARHGDIA, ARHGEF1, ARHGEF18, ARHGEF2, ARHGEF26, ARHGEF3, ARHGEF7, ARID4B, ARL4A, ARMCX3, ARPC2, ARPP21, ARRDC2, ARSB, ASAH1, ASB2, ASCC1, ASH2L, ASMTL, ASNS, ASPH, ASTN2, ATAD3A, ATF7, ATN1, ATP1A1, ATP1A3, ATP2C1, ATP5F1A, ATP5MC2, ATP6V0C, ATP6V1H, ATP8B2, ATPAF1, ATRAID, ATXN7, AURKAIP1, AVPR2, B4GALT2, B9D1, BACH1, BAG5, BAG6, BANK1, BANP, BBC3, BBIP1, BCAP29, BCAP31, BCAR1, BCAT2, BCL6, BCL7B, BCOR, BDNF, BID, BLCAP, BLOC1S2, BMF, BRCA1, BRD2, BRD9, BRF1, BSG, BTBD9, BTN3A2, BZW1, C19orf12, C1orf198, C2, C3orf18, C4orf33, C5orf24, C6orf52, C9orf72, CAB39, CAB39L, CABP1, CACNB3, CACYBP, CAMKK1, CAMTA2, CAPG, CAPN1, CAPZB, CARD8, CARF, CARHSP1, CASKIN2, CASP2, CASP7, CASP8, CASP9, CAST, CBFA2T2, CBFA2T3, CBX1, CBX3, CCAR2, CCDC121, CCDC124, CCDC136, CCDC149, CCDC59, CCDC77, CCHCR1, CCM2, CCNB1IP1, CCND3, CCNH, CCNT1, CCNY, CCT2, CD2BP2, CD53, CD83, CD86, CDC7, CDIN1, CDK1, CDK16, CDK6, CDKN2A, CDKN2C, CDV3, CDYL, CEBPG, CELF1, CELF6, CENPL, CENPM, CENPO, CEP44, CEP57L1, CEP63, CEP85L, CEPT1, CERT1, CES3, CFL2, CFLAR, CGGBP1, CGREF1, CHD3, CHD8, CHEK1, CHI3L2, CHL1, CHMP2A, CHN2, CHPF, CHRAC1, CHST4, CHTF8, CITED2, CIZ1, CLASP2, CLCN3, CLCN5, CLDN15, CLHC1, CLK1, CLK3, CLN3, CLPTM1, CMIP, CMPK2, CMSS1, CMTM3, CMTR2, CNDP2, CNOT10, CNOT2, CNTN5, CNTNAP4, COA6, COMMD5, COPS7A, COQ10A, COQ6, COQ7, COQ8B, CORO1B, CPD, CPEB3, CREB3L4, CREB5, CREM, CRLS1, CRY2, CSAD, CSNK1E, CSRNP3, CSRP1, CSTF1, CTDNEP1, CTDP1, CTDSP1, CTPS2, CUL2, CUL4B, CUX1, CXCR4, CXCR5, CYB561A3, CYB5D2, CYB5R3, CYBC1, CYFIP2, CYP51A1, CYREN, CYRIB, DAG1, DALRD3, DBI, DBN1, DBNDD1, DCAF11, DCAKD, DCN, DCTN1, DCTN4, DDHD2, DDR1, DDT, DDX39A, DEDD, DEF8, DEMA1, DENND2B, DGKA, DGKZ, DGLUCY, DHFR2, DHPS, DHRS4L2, DIAPH3, DICER1, DIDO1, DIPK1A, DIPK2A, DIS3L, DLG1, DLG2, DLG3, DLG4, DLGAP4, DLX4, DMAC2, DMD, DMKN, DMPK, DNAJC19, DNAJC28, DNAJC7, DNMT3A, DOCK8, DOHH, DOK1, DOK3, DPF1, DPM3, DPP8, DPY19L3, DPYSL2, DRC8, DRC9, DTX2, DUSP10, DUT, DYNLL1, DYRK1A, E2F3, E2F5, E2F8, EBAG9, EBNA1BP2, ECE1, ECHDC1, ECI2, EEF1D, EEIG1, EHBP1, EIF2AK2, EIF2B4, EIF4E, EIF4ENIF1, EIF4G1, EIF4G2, EIF4G3, EIF5, EIF5A, ELAPOR2, ELF1, ELF2, ELF4, ELMO1, ELOC, ELOVL1, ELP5, EML2, ENO1, ENOSF1, ENSA, ENTPD1, EOLA1, EPB41, EPB41L1, EPB41L2, EPHX1, EPHX3, EPN1, EPS15, EPS8L1, ERAP1, ERCC1, ERMAP, ERMN, ESR2, ESRRG, ETF1, ETFB, ETFBKMT, ETS2, ETV3, ETV4, EVC2, EXD2, EXO1, EXOC6, EXT2, EZH2, EZR, F8, FAAP20, FABP6, FAIM, FAM110A, FAM111A, FAM131A, FAM135A, FAM13A, FAM177A1, FAM178B, FAM184A, FAM53C, FANCC, FBH1, FBLIM1, FBXO11, FBXO15, FBXO24, FBXO31, FBXO5, FBXO7, FBXO9, FBXW7, FCGRT, FCHO1, FCMR, FDPS, FES, FGD3, FGFR4, FGFRL1, FGGY, FGR, FKBP11, FKBP2, FKBP6, FLII, FLT3LG, FNDC3A, FOXJ3, FOXN3, FOXP1, FOXRED1, FPGS, FTSJ1, FUT8, FXYD5, FYN, FYTTD1, FZR1, G3BP2, G6PD, GALC, GALE, GALK2, GALNT14, GAPDH, GART, GBA1, GCFC2, GCNT1, GCNT2, GEN1, GET1, GFI1, GFOD1, GGA1, GGA3, GGPS1, GGT1, GHDC, GJC1, GLRX2, GLT8D1, GLUL, GLYATL1, GMDS, GMNN, GMPR2, GNAI2, GNAS, GNGT2, GOLGA3, GOLGA8A, GOLGA8B, GPANK1, GPBP1, GPER1, GPI, GPN1, GPN3, GPR137, GPR68, GPT2, GPX4, GRAMD1C, GRAMD2B, GREB1, GRSF1, GSDMB, GSDMD, GSE1, GSPT1, GSTCD, GSTO2, GSTZ1, GTPBP3, GUCY1A1, GUK1, HAS3, HDAC11, HDAC9, HDGF, HDHD5, HDLBP, HELZ2, HEPACAM2, HIF1A, HIKESHI, HIPK1, HIVEP3, HK1, HLA-DPA1, HLCS, HMBOX1, HMBS, HMCES, HMGB2, HMOX2, HNRNPF, HNRNPK, HNRNPL, HNRNPUL1, HOMER3, HOXA3, HPCAL1, HPS4, HPSE, HSP90AA1, HSPD1, HTATSF1, HVCN1, HYAL1, HYLS1, ICA1L, ICAM2, IDE, IFIT3, IFRD1, IFT27, IFT38, IFT74, IFT80, IGSF10, IGSF11, IGSF8, IKBKG, IL11RA, IL15RA, IL16, IL18BP, IL21R, ILK, IMMP2L, IMPDH1, INAFM1, ING1, INKA2, INPP5F, INTS14, INTS9, IP6K1, IPO8, IQSEC1, IRF5, IRF7, ISYNA1, ITGA7, ITGAV, ITGB1, ITGB2, ITPRIPL1, JDP2, JMJD1C, KANK2, KANSL1, KATNAL1, KCNAB2, KCNH2, KCNIP2, KCNJ11, KCNJ14, KCNN3, KCTD1, KCTD6, KDM2A, KDM2B, KDM3A, KDM4C, KDM8, KEAP1, KIAA0040, KIAA0586, KIAA0930, KIF22, KLC2, KLC4, KLF10, KLHDC3, KLHL2, KLHL5, KLHL7, KRIT1, LACC1, LARP7, LBR, LCK, LCOR, LDB1, LDB3, LDHA, LEF1, LEMD2, LETM2, LIG4, LIMA1, LIMK1, LIMK2, LIMS1, LIMS2, LIN54, LIPT1, LITAF, LMF1, LMNB1, LMO2, LNPEP, LPAR5, LPXN, LRRC20, LRRC27, LRRC32, LRRC8A, LRRC8B, LRRC8D, LRRFIP1, LSM5, LSP1, LST1, LTA, LTBP1, LTBP4, LYAR, LYPD1, LYRM1, LYRM2, LYSMD2, MACROH2A1, MAD2L1BP, MAD2L2, MADD, MAFF, MAFG, MAGED1, MAGED2, MANEAL, MAP2K3, MAP2K5, MAP3K13, MAP3K7, MAP4K4, MAP7D3, MAPK10, MAPK7, MAPRE2, MARK2, MAST4, MAT2B, MATCAP2, MBNL1, MBNL3, MBP, MCFD2, MCM7, MCM9, MCMBP, MCRS1, MCTP2, MCTS1, MDGA2, MDH1, MDK, MED7, MEF2A, MEF2C, MEIS2, MEN1, MEPCE, MEST, METTL21A, MFSD11, MGAT1, MGAT3, MGAT4A, MGAT4B, MGLL, MIA2, MIB2, MICA, MICU1, MID1IP1, MIDEAS, MIEF2, MIER1, MIF4GD, MINDY1, MINPP1, MKLN1, MLF2, MLH1, MLLT10, MLST8, MME, MNMIP1, MOB2, MOB3C, MOCS2, MORF4L2, MOSPD2, MOSPD3, MPC2, MPG, MPST, MRO, MRPS12, MRPS33, MRRF, MSI2, MSL2, MSL3, MTCL2, MTFR1, MTFR1L, MTHFD1L, MTIF3, MTRFR, MUC20, MUTYH, MX1, MXI1, MYADM, MYL12B, MYNN, MYO1B, MYO1C, NAA20, NACA, NADK, NADK2, NARF, NAV1, NAV2, NBEA, NBR1, NCALD, NCF2, NCK2, NCKAP1L, NCOA4, NCOA7, NCOR1, NDRG4, NDUFAF3, NDUFC1, NDUFS1, NDUFS2, NEBL, NEDD1, NEDD4L, NEDD9, NEIL1, NEK3, NEK6, NFATC1, NFATC2, NFATC4, NFE2L2, NFIA, NFKB2, NFKBIB, NFKBIL1, NFRKB, NFYC, NGLY1, NIF3L1, NIPA1, NIPSNAP1, NKIRAS2, NKRF, NLGN4X, NLRC4, NNT, NOL3, NOL4L, NOS3, NR1D2, NR1H3, NR3C1, NR4A1, NREP, NRF1, NSD1, NSD2, NSMAF, NSUN4, NT5C3A, NT5DC2, NUBPL, NUDCD1, NUDT1, NUDT16, NUDT6, NUP155, NUP50, NUP93, NXN, NXT2, OAZ3, OCIAD1, ODF2, OPRL1, ORC4, OSBPL9, OSGIN2, OTUD4, OTUD5, OXR1, P2RY12, PABIR2, PABIR3, PACS2, PACSIN1, PACSIN2, PAICS, PAIP1, PAIP2, PALLD, PANK1, PANK2, PARP15, PARP8, PARP9, PARVG, PASK, PBRM1, PCBP4, PCGF5, PCNA, PCTP, PCYT2, PDCD6IP, PDE1B, PDE4A, PDE4B, PDE4D, PDE4DIP, PDE5A, PDE7A, PDE8A, PDIK1L, PDK2, PDLIM2, PDP1, PEF1, PEMT, PES1, PEX11B, PEX2, PEX5, PFKFB3, PFKM, PGAP2, PGM1, PHACTR4, PHF11, PHF21B, PHF8, PI4KA, PICALM, PIGP, PIGV, PIK3CB, PIK3R1, PIK3R3, PIK3R5, PILRB, PIP5KL1, PKLR, PKM, PKN1, PLCXD1, PLEC, PLEKHA1, PLEKHA5, PLEKHB1, PLEKHG4, PLK4, PLS1, PLTP, PLXNB1, PLXNC1, PMEPA1, PNKD, PNPLA4, PNPLA6, PNPLA8, POC5, POGZ, POLR1D, POLR3B, POP1, POU2F1, POU2F3, PPARG, PPFIBP2, PPIP5K1, PPM1A, PPM1M, PPP1R12A, PPP1R12B, PPP1R13L, PPP1R18, PPP2R2A, PPP2R5A, PPP2R5C, PQBP1, PRAME, PRDM1, PRDM10, PRDM2, PREPL, PRKACA, PRKACB, PRKAG2, PRKAR1A, PRKAR1B, PRKD2, PRKRA, PRNP, PROM1, PRORP, PRPF40B, PRPSAP2, PRR7, PRXL2B, PSIP1, PSMA1, PSMB2, PSMB8, PSMC3IP, PSMC5, PSMF1, PSMG2, PTAFR, PTCH1, PTGES2, PTK2B, PTP4A2, PTPA, PTPN12, PTPN6, PTPN7, PXN, PYM1, QTMAN, RAB11FIP3, RAB23, RAB27A, RAB2B, RAB37, RAB3IP, RAB40C, RAB6A, RABGAP1L, RAD17, RAD23B, RAD9A, RAE1, RALGDS, RALGPS1, RALYL, RAPGEF1, RAPGEF4, RARA, RARG, RASA1, RASAL1, RASGRF1, RASGRP2, RASGRP3, RASSF1, RASSF2, RASSF5, RASSF6, RASSF7, RBBP7, RBFOX2, RBM17, RBM47, RBPJ, RCAN1, RCAN3, RCC2, RCOR3, RDH13, RDM1, RELT, REPIN1, RERE, REST, RETREG1, RFC4, RFESD, RGS10, RGS19, RGS3, RHBDF2, RHOBTB2, RHOC, RIMS2, RIOK1, RIPOR1, RIPOR2, RMDN2, RNF138, RNF14, RNF145, RNF146, RNF166, RNF19A, RNF24, RNF38, RNF4, RNF41, RNF6, RNH1, RNPS1, RO60, ROBO1, ROBO2, RPL15, RPL9, RPS6KA1, RRAS2, RREB1, RRM2, RRM2B, RTN2, RTN4, RUFY1, RUFY2, RUFY3, RUNX1, RUNX2, RUNX3, RUSC1, RUSC2, S100A13, SAMD13, SAMD4A, SAMSN1, SANBR, SATB1, SBNO2, SC5D, SCAND1, SCMH1, SCN2A, SCP2, SCRN1, SDC1, SEC13, SEC22C, SEC23B, SEMA4A, SEMA4B, SEMA7A, SENP8, SERINC2, SERTAD3, SESN1, SET, SETBP1, SETD4, SETDB2, SETMAR, SF1, SFR1, SGK1, SH2B1, SH2D2A, SH2D3C, SH3BGR, SH3BP2, SH3BP5, SH3GL1, SH3KBP1, SHC1, SHMT2, SHROOM1, SIAH1, SIN3A, SIPA1, SIRPA, SIRT1, SIRT2, SKIL, SLA, SLAIN1, SLC11A2, SLC12A6, SLC16A1, SLC16A3, SLC19A1, SLC1A5, SLC23A2, SLC24A1, SLC25A1, SLC25A22, SLC25A25, SLC25A26, SLC26A6, SLC29A1, SLC2A11, SLC35A2, SLC35C1, SLC38A6, SLC39A10, SLC39A14, SLC39A4, SLC39A8, SLC39A9, SLC3A2, SLC41A3, SLC43A1, SLC43A3, SLC44A2, SLC4A2, SLC61A1, SLC67A1, SLC6A9, SLC75A1, SLC7A7, SMAD2, SMAD3, SMAD6, SMAD7, SMAP2, SMARCA4, SMARCAD1, SMARCAL1, SMARCD3, SMC2, SMC4, SMG6, SMIM12, SMIM19, SMIM5, SMPD4, SMTN, SMYD3, SNAPC2, SNRNP35, SNU13, SNUPN, SNX10, SNX12, SNX5, SOCS5, SORBS2, SORT1, SOX5, SP1, SP100, SP110, SP3, SPAG9, SPDYA, SPECC1, SPECC1L, SPEG, SPG21, SPHK2, SPINT1, SPOCK2, SPRED2, SPTBN1, SPTBN4, SQSTM1, SRA1, SREK1, SRPK2, SSBP1, SSBP3, SSR4, ST3GAL4, ST6GAL1, STAG2, STAT3, STAT6, STAU2, STK26, STK3, STOML1, STOX1, SULF2, SULT1A1, SUN1, SUN2, SUPT5H, SYBU, SYK, SYNCRIP, SYNE1, SYNE2, SYNJ1, SYPL1, SYTL2, TADA2A, TAF6, TAF9, TANK, TARBP2, TASOR, TAX1BP1, TBC1D1, TBC1D14, TBC1D5, TBCCD1, TBCK, TBL1X, TBPL1, TCAF1, TCAF2, TCAIM, TCEA2, TCF12, TCF4, TCHP, TCIRG1, TCP11L1, TDRD3, TEDC1, TEF, TENT4A, TES, TESPA1, TET2, TEX10, TFDP2, TFEB, TFG, TFR2, TGFBR3, TGIF1, THAP3, THAP4, THAP5, THRA, TIAM2, TIGD6, TIMM8A, TIPARP, TJAP1, TJP2, TK2, TLCD1, TLE5, TLK1, TMBIM6, TMC6, TMCC1, TMCC2, TMEM164, TMEM184B, TMEM217, TMEM237, TMEM250, TMEM79, TMEM8B, TMEM91, TMUB1, TMUB2, TNFAIP8, TNIP1, TNIP2, TNK2, TNPO1, TNPO2, TNRC6B, TOB1, TOM1, TOX2, TP53, TP53BP1, TP53I3, TPD52, TPI1, TPM1, TPM3, TPM4, TPRA1, TRAF1, TRAF3IP2, TRAF5, TRAK1, TRIM23, TRIM3, TRIOBP, TRMT10A, TRMT1L, TRPT1, TSC22D1, TSC22D3, TSEN34, TSGA10, TSLP, TSPAN4, TTC3, TUBB3, TUBGCP2, TXNL4B, TXNRD1, UBA5, UBAC2, UBAP2L, UBE2A, UBE2C, UBE2D3, UBE2E1, UBE2E3, UBE2I, UBE2L3, UBE2L6, UBE2Q2, UBE3A, UBN1, UBTF, UBXN11, UCHL5, UCKL1, UGP2, UHMK1, UHRF1, UIMC1, UNC45A, UNG, UNKL, UPF2, UPP1, URI1, USP1, USP2, USP39, USP44, USP6NL, VARS2, VAV3, VDAC1, VDAC2, VGLL4, VNN2, WAC, WARS1, WDR13, WDR45, WDR5, WDR81, WDR83, WDR89, WDSUB1, WEE1, WHR1, WHRN, WIPF1, WIPI2, WRAP53, WTAP, WWP2, XIAP, YIF1B, YTHDF2, YWHAZ, YY1AP1, ZBTB14, ZBTB18, ZBTB20, ZBTB4, ZC3H14, ZC4H2, ZDHHC9, ZEB1, ZFAND6, ZFAT, ZFHX3, ZFP36L1, ZFTRAF1, ZFYVE1, ZFYVE28, ZGPAT, ZKSCAN5, ZMIZ2, ZMYM2, ZMYM3, ZNF200, ZNF219, ZNF226, ZNF276, ZNF331, ZNF345, ZNF384, ZNF385A, ZNF398, ZNF408, ZNF48, ZNF513, ZNF529, ZNF576, ZNF580, ZNF596, ZNF607, ZNF611, ZNF623, ZNF644, ZNF652, ZNF655, ZNF668, ZNF682, ZNF692, ZNF790, ZNF821, ZNF829, ZNF83, ZNF84
Column: pone.0124638.s017.xlsx-1vs2-OK-gene
Caption: alternative splicing events (S11 File), and 177 (0.7%) isoforms derived from alternative promoter usage (**S12 File**)  Promoter-PCEP4.This file contains the complete dataset of the changes in alternative promoter usage in the PCEP4 dataset.(XLSX)  Click here for additional data file

Genes (162): ABCC10, ABL2, ACVR1B, ADAR, ADD3, ADIPOR1, AGL, AHCYL1, AK4, ALDH3B1, ANKRD28, ANO6, ATP1A1, BLCAP, BRF1, C1orf198, CARD8, CCM2, CD53, CDK6, CFL2, CGREF1, CITED2, CLCN5, CMIP, CNOT10, CNOT2, CPD, CREB5, CSNK1E, CTDP1, CYBC1, CYREN, DIPK1A, DIS3L, EIF2AK2, EIF4G1, ENTPD1, EPB41L1, EPS15, ERMN, ESRRG, ETF1, EXO1, FAM110A, FBXO11, FOXJ3, GEN1, GFI1, GNAI2, GPN1, GPR68, GPT2, GSDMD, GTPBP3, GUK1, HIF1A, IPO8, ITGB1, KLHL2, LBR, LIMA1, LIPT1, LRRC8B, LTBP1, MACROH2A1, MAPRE2, MATCAP2, MCFD2, MCM7, MGAT3, MIF4GD, MRO, MXI1, MYADM, MYNN, NADK2, NCALD, NCK2, NCOA4, NCOR1, NIPA1, NKIRAS2, NUBPL, NUDT1, ODF2, PAICS, PBRM1, PCBP4, PCGF5, PDE4D, PEF1, PIK3R1, PIK3R5, PKM, PLK4, PLTP, PNPLA8, POGZ, POP1, PPARG, PPIP5K1, PPP2R2A, PPP2R5A, PRNP, PSIP1, PTCH1, PTP4A2, RAB27A, RAB40C, RAD23B, RAPGEF1, RBFOX2, RBM47, RNF14, RNF38, RTN4, RUNX2, SCN2A, SCRN1, SEC22C, SEMA4A, SERTAD3, SET, SETDB2, SF1, SH3BP5, SH3KBP1, SHMT2, SLAIN1, SLC11A2, SLC16A3, SLC41A3, SLC43A3, SLC4A2, SLC6A9, SMAP2, SNX10, SPECC1, STAT3, SUN1, SYBU, SYNCRIP, TBC1D1, TCAF1, TCF12, TCF4, TET2, TJP2, TP53, TRAF5, TXNRD1, UBE2E1, UHMK1, URI1, VDAC1, WWP2, ZBTB14, ZEB1, ZGPAT, ZMIZ2, ZNF829
Column: pone.0124638.s017.xlsx-1vs2-sign-gene

Paper: PMC4487896 (part 2 of 8)
